Source: Rummagene, which extracts columns of genes from supplementary tables. Genes are given as human symbols even where the study used another organism, and not in the table's order.

Genes (21): ST3GAL5, ST6GALNAC4, CTSA, SLC17A5, GNE, ST8SIA6, ST3GAL6, GLB1, ST3GAL1, ST6GALNAC6, ST6GALNAC2, NPL, ST3GAL2, ST8SIA1, NANP, ST6GALNAC1, SLC35A1, ST6GAL1, CMAS, ST6GAL2, ST6GALNAC3
Column: jci-134-180282-s049.pdf-4-2

Genes (79): CNN1, CD177, SERPINA6, ADAM10, CCDC149, TSPAN1, ITGB1, LGALS3BP, OLFM4, APOB, C4BPA, CPE, THBS1, M6PR, MAN2B1, F2, PSAP, LAMA5, ALCAM, NAAA, SERPIND1, RNASET2, FMOD, PPT1, LAMP2, NEXN, CTSA, LRP1, GOLM1, ILF2, IGF2R, CREG1, ERBB2, SEMA3C, HRG, TINAGL1, LTF, KLKB1, ORM2, DSG2, TJP3, DPP7, GRN, MYH11, MAN2B2, CTSB, COL16A1, DPP4, LAMA4, SOD3, A2M, TPD52, HLA-DRB1, IRS1, CAPN1, KLK2, EMILIN3, DAG1, FLNA, FOLH1, ELAPOR1, MUC2, HLA-B, HLA-A, CPD, ASAH1, FUCA1, PIGR, ANPEP, APOD, THSD7A, CSRP1, C6, NBL1, TNC, BSG, NEDD4L, SRRM2, GAA
Column: jci-134-180282-s051.xlsx-Figure_3J-Unnamed_2

Genes (92): PLPP3, SLIT2, THEM6, ORMDL3, CD44, CD59, HLA-C, EPHA2, PVR, APOC3, CDCP1, GPRC5C, S100A13, MLEC, AP2M1, PIP4P2, C1QBP, ATP6V0A2, APMAP, SLC35F2, TMX3, PRSS3, GSDMD, CLPTM1, AGR2, NRP1, TMEM138, PON1, MGST2, TMEM205, EMC1, TMEM237, VAMP5, SDC1, PLAU, ENO1, COMTD1, MSN, ITGA3, AP2S1, MYADM, GRAMD1B, ST3GAL1, CD109, COL17A1, PLAT, ANXA2, ITGB4, LGALS3BP, EMC4, CEACAM5, TFRC, SLC4A7, RALA, ATP6V0C, SEMA3C, AP2A2, COMT, DPP4, EMC3, SIGLEC7, APOB, DGAT1, SLC16A3, SYPL1, TM9SF3, SLC12A2, TRPC1, IFITM1, ATXN10, APP, TLN1, MAGT1, CTSD, NT5E, KTN1, PDIA4, EMC7, ITGA6, ACTN1, MSMP, ATP2B1, SIGLEC9, UTS2, LGALS3, GNB2, SLC3A2, SLC16A1, DKK1, GAA, CD47, SLC38A1
Column: jci-134-180282-s051.xlsx-Figure_6B-Unnamed_0

Paper: PMC11645153
